Gene lists read by software from the paper's tables and supplementary files (Rummagene). Names were converted to human gene symbols, whatever the organism studied; row order is not kept.

Genes (82): ABAT, ABCB10, ACADM, ACOT9, ACSF2, AKAP10, ALKBH7, ATP5MG, BCL2L2, BLOC1S1, BOLA1, CASP2, CAT, CHCHD4, CLPX, COA3, COA5, COX19, CYCS, DMAC2L, DNAJB6, DTYMK, ERAL1, ETHE1, FEN1, FXN, GATC, GCAT, GCK, GCSH, GFM1, GK5, GNPAT, GPD2, HADH, HDHD5, IDE, IMMP1L, IMMP2L, ISCA2, KMO, LIG1, LIPT1, MALSU1, MGME1, MRM2, MRPL36, MRPL54, MTG1, MTRFR, NDUFS2, NTHL1, OSGEPL1, PIF1, PRELID1, PRODH, PSEN2, REXO2, RPAP3, SDHA, SDHAF3, SDHAF4, SFXN5, SLC25A3, SLC25A4, SLC25A40, SMTNL2, SOD2, SQOR, SUCLG1, TIMM29, TMLHE, TRAK1, TRIT1, TRMT10A, TRMT10C, TRMU, TWNK, TYMS, UNG, UQCRC2, ZCCHC24
Column: mmc5.xlsx-mitochondrial_transcripts-Human_Ortholog
Caption: their associated functions to assess the effects on the mitochondria (Figures 4A and S4B; **Table S4**)  Table S4. List of altered mitochondrial genes in at least one worm strain upon Dox, related to Figure 4

Paper: PMC8792074
